Paper: PMC4544743
Source: Rummagene, which extracts columns of genes from supplementary tables. Genes are given as human symbols even where the study used another organism, and not in the table's order.

Column: v1.xml-Table_3-Participant_p
Genes (5): CENPV, EXOSC10, EXOSC2, EXOSC8, TMED3

Column: v1.xml-Table_4-Participant_p
Genes (5): CDKN2D, EXOSC10, EXOSC8, NT5C3A, PSMD8
